Paper: PMC7244579 (part 7 of 8)
Source: Rummagene, which extracts columns of genes from supplementary tables. Genes are given as human symbols even where the study used another organism, and not in the table's order.

Column: 41467_2020_16327_MOESM7_ESM.xlsx-Sheet1-Unnamed_8
Caption: Supplementary Data 4
Genes (1872): AAK1, AASS, ABCA1, ABCC5, ABCC6, ABCD1, ABCG2, ABRAXAS1, ABTB2, ACE2, ACHE, ACKR4, ACO1, ACOT11, ACOT7, ACOXL, ACP2, ACP3, ACSL5, ACSM5, ACSS1, ACTN2, ACTR3B, ADA, ADAM28, ADAMTS5, ADAMTS6, ADAMTSL1, ADAMTSL3, ADAR, ADCY7, ADGRA3, ADGRG7, ADGRV1, ADH1C, ADH6, ADM2, ADORA1, ADORA2B, ADPRH, ADPRS, ADRA2C, ADRB2, ADSS1, AFF1, AGAP9, AGMAT, AGRN, AHCYL1, AIDA, AJAP1, AK5, AKAIN1, AKAP19, AKAP3, AKNA, AKR1B10, AKR1C3, ALDH1B1, ALG14, ALK, ALKBH2, ALPK1, AMBRA1, AMDHD1, AMHR2, AMIGO1, AMOTL2, ANGPT1, ANGPTL1, ANGPTL3, ANGPTL6, ANKFY1, ANKH, ANKIB1, ANKS4B, ANLN, ANO5, AP3B1, AP5B1, APBB1IP, APBB2, APEX1, APOBEC3A, APOBEC3C, APOBEC3D, APOBEC3F, APOBEC3G, APOF, APOL1, APOL2, APOL3, APOL4, APOL6, APPL2, ARAP2, ARB2A, ARG2, ARHGAP11B, ARHGAP17, ARHGAP20, ARHGAP21, ARHGAP23, ARHGAP24, ARHGAP25, ARHGAP26, ARHGAP27, ARHGAP44, ARHGDIB, ARHGEF35, ARHGEF40, ARHGEF5, ARID5A, ARL14, ARL3, ARL5B, ARL6, ARL6IP6, ARL9, ARLN, ARMCX1, ARPC1A, ARRB1, ARSB, ART4, ASAH2, ASAH2B, ASAP1, ASAP2, ASB1, ASB13, ASB9, ASIC2, ASPHD2, ASPNAT, ASTN2, ATF3, ATF5, ATP10A, ATP10D, ATP23, ATP6V0A1, ATP6V1E2, ATPSCKMT, ATRIP, ATXN1L, ATXN7, ATXN7L1, AVPI1, AXL, AZI2, B3GALNT1, B3GALT1, B3GALT2, B3GALT5, B3GALT6, B3GNT2, B3GNT7, B3GNT9, B4GALNT1, BAALC, BACH1, BAK1, BANK1, BARD1, BARHL1, BATF2, BATF3, BAZ1A, BAZ2A, BBC3, BBOX1, BBX, BCAT2, BCL2L10, BCL2L13, BCL2L14, BCL7A, BCO1, BDH1, BEGAIN, BEND5, BEND6, BFSP1, BHLHA15, BIK, BIN1, BIRC2, BIRC3, BLM, BLNK, BLOC1S3, BLTP3A, BLZF1, BMF, BMPR1A, BMPR2, BNC2, BPHL, BRCA2, BRI3BP, BRIP1, BST2, BTC, BTK, BTN2A1, BTN2A2, BTN3A1, BTN3A2, BTN3A3, BUB1, BYSL, BZW2, C10orf95, C11orf52, C15orf61, C17orf107, C17orf58, C17orf67, C1GALT1C1, C1R, C1orf116, C21orf91, C22orf42, C3AR1, C3orf18, C3orf70, C3orf80, C4A, C4B, C4orf33, C5AR1, C6orf62, C9orf40, CA13, CA8, CACNA1B, CACNA1I, CAD, CALCOCO2, CALD1, CALHM6, CAMK1, CAMKMT, CARD11, CARD16, CARD6, CARD8, CARMIL1, CARS2, CASP1, CASP10, CASP4, CASP5, CASP7, CASP8, CAST, CASTOR2, CASZ1, CAVIN2, CBLN3, CBLN4, CBR3, CBX4, CC2D2A, CCDC120, CCDC125, CCDC134, CCDC71L, CCDC8, CCL20, CCL22, CCL28, CCL3, CCL3L1, CCL4, CCL4L1, CCL4L2, CCL5, CCL7, CCL8, CCNA1, CCND3, CCNDBP1, CCNJL, CCNYL1, CCR1, CCR10, CCR5, CCRL2, CCSAP, CCSER1, CD163, CD164, CD180, CD274, CD2AP, CD34, CD38, CD40, CD47, CD68, CD69, CDC27, CDC42EP1, CDCA7L, CDCP1, CDHR5, CDK17, CDK18, CDKL5, CDKN2C, CDKN2D, CDON, CEACAM1, CEBPA, CENPN, CENPV, CEP164, CEP41, CEP57L1, CERK, CERS1, CFAP206, CFAP20DC, CFAP54, CFAP90, CFAP92, CFH, CFLAR, CGAS, CH25H, CHAF1B, CHD8, CHMP5, CHODL, CHRM4, CHRNA1, CHRNB1, CHRNB2, CHRNB4, CHST7, CHST9, CIART, CIBAR1, CIITA, CIMAP1B, CIMAP3, CLCF1, CLCN2, CLDN14, CLEC2B, CLEC5A, CLEC7A, CLIP3, CLMP, CLN3, CLN8, CLRN3, CLTRN, CLVS1, CMC1, CMKLR1, CMPK2, CMTM4, CMTR1, CNDP2, CNN2, CNN3, CNP, CNTN1, CNTN2, CNTNAP2, COA7, COL16A1, COQ10A, CORO7, CPEB2, CPEB3, CPED1, CR1L, CREBRF, CREM, CRIM1, CSDC2, CSF1, CSF2RA, CSF2RB, CSRNP1, CSRNP2, CSTF3, CTAGE15, CTAGE6, CTAGE8, CTAGE9, CTNNBL1, CTSO, CTSS, CTSV, CTXN1, CUEDC1, CUL4B, CWF19L1, CX3CL1, CXCL10, CXCL11, CXCL16, CXCL5, CXCL6, CXCL9, CXorf38, CXorf49, CYBC1, CYLD, CYP17A1, CYP1B1, CYP2C8, CYP2C9, CYP2J2, CYP39A1, CYREN, CYS1, CYTH1, CYTIP, DAAM2, DAB2IP, DAPL1, DAPP1, DBF4B, DCBLD1, DCDC2, DCLRE1C, DCP1A, DCTPP1, DDO, DDX52, DDX60, DDX60L, DECR1, DENND3, DEPDC7, DEPTOR, DERL1, DGAT2, DGKG, DGLUCY, DHX36, DHX58, DIP2C, DIPK1B, DISC1, DLG2, DLG3, DLL1, DMRTA1, DNAH12, DNAH9, DNAJA1, DNAJC13, DNPEP, DOC2B, DOCK10, DOCK4, DOCK9, DOK6, DOK7, DPH5, DPY19L1, DPY19L3, DRAP1, DRC2, DSC3, DSP, DTD2, DTX3L, DUOX2, DUOXA1, DUOXA2, DUSP5, DYNLT1, DYSF, DZIP1L, ECE1, ECPAS, EDA, EDARADD, EFHC2, EFHD1, EFNA4, EFR3A, EFR3B, EHD3, EHD4, EID2B, EIF2AK2, EIF3L, ELF1, ELK4, ELMO2, ELOVL3, ELOVL7, EMB, EMP1, ENDOD1, ENDOG, ENHO, ENKUR, ENTPD5, ENTPD6, ENTREP3, EPCIP, EPDR1, EPHA2, EPHA4, EPHA7, EPHB4, EPS15, EPSTI1, ERAP1, ERAP2, ERC2, ERMN, ERVMER34-1, ETS2, ETV4, ETV6, ETV7, EVI2B, EXOC3L1, EXOSC5, EXOSC9, EXT1, EZH2, FADS1, FAM107A, FAM111A, FAM117B, FAM124A, FAM135A, FAM149A, FAM171A1, FAM171A2, FAM185A, FAM20A, FAM216A, FAM227A, FAM53B, FAM76A, FAM76B, FAM81B, FANCA, FAS, FAT1, FAT3, FAXC, FBLN5, FBXO10, FBXO6, FBXO7, FCGR1A, FCMR, FECH, FEZ1, FFAR2, FGD5, FGD6, FGF10, FGF9, FGFBP3, FGFR2, FHL2, FIBIN, FILIP1L, FITM2, FKBP1B, FLG, FLRT2, FLYWCH2, FMN2, FMO2, FMR1, FNDC10, FNDC3A, FNDC5, FNDC9, FOXC1, FOXE1, FOXO6, FPR3, FRAT2, FRMD3, FRMD4B, FRRS1, FRRS1L, FUT4, FXN, FYTTD1, FZD1, FZD5, GAB3, GABRE, GABRG2, GAD1, GADD45B, GAL3ST4, GALM, GAMT, GANC, GAREM1, GAS1, GAS7, GASK1B, GATA4, GBA3, GBP1, GBP2, GBP3, GBP4, GBP5, GCA, GCNT1, GCNT2, GET1, GFPT2, GIMAP2, GIMAP4, GIMAP5, GIMAP6, GJA3, GJA4, GJB1, GLDC, GLI3, GLIPR2, GLRA3, GLRX, GLT8D2, GLYATL2, GMPR, GNB4, GNG5, GOLGA8N, GOLGA8O, GOLGA8Q, GOLGA8R, GOLGA8S, GPATCH11, GPBP1, GPC4, GPD1, GPD2, GPLD1, GPR142, GPR143, GPR180, GPR183, GPR27, GPR3, GPR34, GPR37, GPR68, GPR87, GPT2, GRAMD1C, GRB14, GRHL1, GRID1, GRIN2A, GRINA, GRIPAP1, GRK4, GRM8, GSDMB, GSDMD, GSTA2, GSTA4, GSTO1, GTF2B, GTPBP1, GTPBP2, GZMB, H2AC18, H2AC19, H2BC18, H2BC21, H2BC5, H3-3B, H4C14, H4C15, H4C8, HAGHL, HAND2, HAPLN3, HAVCR2, HCN1, HCN4, HDX, HEG1, HELB, HELZ2, HENMT1, HEPACAM2, HERC5, HERC6, HES4, HES6, HESX1, HEXD, HEY2, HHIP, HIGD2A, HIPK2, HIRA, HIVEP1, HIVEP2, HK2, HKDC1, HLA-B, HLA-C, HLA-E, HLA-F, HMBS, HMGB3, HMGCS2, HNF4G, HNRNPA1L2, HPSE, HRK, HSD17B1, HSD17B2, HSH2D, HYCC1, ICAM2, ID4, IDI2, IDO1, IER2, IFI16, IFI27, IFI30, IFI35, IFI44, IFI44L, IFI6, IFIH1, IFIT1, IFIT2, IFIT3, IFIT5, IFITM1, IFITM2, IFITM3, IFNLR1, IGF2, IGF2BP2, IGFBP1, IGSF8, IGSF9, IKBKE, IKZF2, IL15, IL15RA, IL16, IL17D, IL17RC, IL18, IL18BP, IL18R1, IL1B, IL1R2, IL1RN, IL22RA1, IL23A, IL27RA, IL34, IL4I1, IL7, IMPA1, IMPDH2, IMPG2, INKA2, INO80, INPP1, INPP4B, INSC, INTS12, INTS6L, IPCEF1, IRAK2, IRAK3, IRF1, IRF2, IRF6, IRF7, IRF9, IRS1, ISG15, ISG20, ITGA3, ITGAE, ITGAM, ITM2A, ITPRIP, JADE2, JAG1, JAK2, JAKMIP1, JAML, JDP2, KARS1, KAT2B, KBTBD2, KCNA1, KCNAB2, KCNB1, KCND1, KCNE3, KCNF1, KCNH3, KCNH8, KCNJ13, KCNK10, KCNK16, KCNK17, KCNS1, KCNS3, KCNT2, KCTD1, KCTD14, KDELR3, KDM6A, KHK, KIAA0040, KIAA0408, KIAA0513, KIAA1217, KIAA1614, KIF11, KIF18A, KIF19, KIF26A, KIF6, KITLG, KLF4, KLF6, KLHDC7B, KLHDC8B, KLHDC9, KLHL1, KLHL24, KLHL34, KLK10, KLLN, KPNA5, KPNB1, KRT10, KRT39, KRT40, KRT6B, KRT6C, KRT80, KRTAP2-3, KSR2, KYAT3, L2HGDH, L3HYPDH, LAG3, LAMA1, LAMP3, LAP3, LARGE1, LATS2, LCP2, LDHB, LDLR, LFNG, LGALS2, LGALS3BP, LGALS8, LGALS9, LGMN, LGR6, LHX4, LIFR, LILRA5, LILRB1, LILRB4, LIMD1, LIN7B, LIPA, LMCD1, LMNTD1, LMO2, LMO7, LMX1B, LNPEP, LONRF2, LONRF3, LOXL1, LPAR6, LPIN1, LPL, LRAT, LRATD1, LRATD2, LRCH2, LRCH4, LRFN4, LRRC10B, LRRC17, LRRC2, LRRC20, LRRC25, LRRC3, LRRC73, LRRD1, LRRK2, LRRN1, LRSAM1, LSMEM2, LY6E, LYN, LYPD3, LYPD5, LYSMD2, LZTS2, MAB21L4, MAF, MAFK, MAGEE2, MAGEH1, MAK, MALT1, MAML2, MAP1A, MAP2, MAP2K6, MAP3K14, MAP3K8, MAP6D1, MAPKAPK3, MARCKSL1, MASTL, MAT2B, MAX, MBD5, MBOAT4, MCL1, MCOLN1, MCOLN2, MCUB, MDGA1, MED25, MEF2C, MELK, MEMO1, MESP1, METRNL, METTL21A, METTL4, MEX3A, MEX3B, MFAP3L, MFSD12, MGAT4C, MIA2, MICAL1, MICAL2, MICB, MID1, MIER1, MIPOL1, MISO1, MKX, MLKL, MLLT11, MLLT6, MMAA, MMP13, MN1, MNDA, MOB3C, MOCOS, MORN4, MOV10, MPP7, MPV17L, MR1, MRAP2, MRLN, MRPL15, MRPL17, MRPS17, MS4A4A, MSR1, MST1R, MT1E, MT1M, MT2A, MTCL3, MTMR11, MTURN, MTUS1, MUC13, MUC15, MUC21, MUC3A, MVB12A, MVB12B, MVP, MX1, MX2, MXD1, MXD4, MYBL1, MYCBP2, MYCL, MYD88, MYLK4, MYO1F, MYPN, MYRIP, MYT1L, N4BP1, NABP2, NADK, NALCN, NALF2, NAMPT, NANOS1, NAPA, NASP, NAT8, NBEAL1, NBN, NCCRP1, NCEH1, NCF1, NCKAP5, NCOA2, NCOA7, NDUFA7, NDUFA9, NDUFAF8, NEB, NECAP1, NECTIN2, NEDD1, NEFL, NEK3, NEK7, NEK8, NETO2, NEURL1B, NEURL3, NFASC, NFATC3, NFE2L3, NFIX, NHERF2, NHLH2, NHSL2, NKD1, NKX3-1, NLGN2, NLN, NLRC5, NMI, NMT2, NOCT, NOD1, NOD2, NOS2, NOS3, NOSTRIN, NOTCH1, NPAS3, NPIPB4, NPIPB5, NPPC, NPR3, NR1D1, NR3C1, NR4A3, NRBP1, NRDC, NRG2, NRIP1, NRIP3, NRSN1, NRTN, NSUN6, NT5C3A, NT5DC2, NT5E, NT5M, NTRK2, NUAK1, NUAK2, NUB1, NUDCD1, NUDT16L1, NUP160, NUPR1, NXT2, NYAP2, OAF, OAS1, OAS2, OAS3, OASL, ODAD3, ODAM, ODC1, OGFR, OGFRL1, OLFML3, OLR1, ONECUT1, ONECUT2, OPTN, OR2A7, OTUB2, OTUD3, OTUD4, OVOL1, OVOL2, OXCT2, OXGR1, OXTR, P2RY1, P2RY2, P2RY6, PABIR3, PACSIN3, PAGR1, PAIP2B, PAK5, PALMD, PANK1, PANK2, PANX1, PAQR7, PAQR8, PARD6G, PARP10, PARP11, PARP12, PARP14, PARP3, PARP4, PARP8, PARP9, PATL1, PATL2, PAX5, PCARE, PCDH17, PCDH20, PCDHA10, PCDHA11, PCDHA3, PCDHA6, PCDHA8, PCDHAC2, PCDHB3, PCGF5, PCK1, PCSK9, PDCD1LG2, PDE1A, PDE4DIP, PDE5A, PDE8B, PDGFC, PDGFRL, PDK2, PDK3, PDLIM3, PDSS1, PDXK, PDXP, PDZD2, PEG3, PELI3, PEX5L, PGAP1, PGBD4, PHACTR4, PHEX, PHF11, PI4K2B, PIERCE1, PIERCE2, PIK3AP1, PIK3CA, PIK3IP1, PIK3R3, PIPOX, PITPNB, PITPNM2, PLA1A, PLA2G12A, PLAAT1, PLAAT2, PLAAT3, PLAAT4, PLAC8, PLAGL1, PLAUR, PLCH1, PLCL1, PLCXD1, PLEK, PLEK2, PLEKHA4, PLEKHA7, PLEKHF1, PLEKHG7, PLEKHH2, PLEKHN1, PLLP, PLPPR1, PLPPR5, PLSCR1, PLSCR4, PLXNA2, PMAIP1, PMEPA1, PML, PNMA3, PNMA6A, PNMA8A, PNPT1, PODXL, POLA2, POLB, POLR1E, POLR2A, POP5, POU2AF2, PPA1, PPARG, PPFIA2, PPM1J, PPM1K, PPP1R14B, PPP1R14C, PPP1R14D, PPP1R15A, PPP1R16B, PPP2R2A, PPP2R2B, PPP2R2C, PRADC1, PRDM11, PRG4, PRKCB, PRKCE, PRKCQ, PRKD2, PRLR, PRMT2IP, PRMT7, PROCR, PROX1, PRPH, PRPH2, PRR11, PRR15, PRR29, PRRG1, PSD3, PSMA2, PSMA3, PSMA4, PSMA6, PSMB10, PSMB8, PSMB9, PSME1, PSME2, PSMF1, PSPH, PTCHD4, PTF1A, PTGER2, PTGFR, PTK2B, PTN, PTPDC1, PTPRA, PTPRR, PWWP3B, PXK, PYCR1, QKI, RAB19, RAB26, RAB27B, RAB2B, RAB33A, RAB34, RAB37, RAB39A, RAB3A, RAB42, RAB43, RAB8A, RAB8B, RABEPK, RABGAP1L, RACGAP1, RAD51AP1, RAD54L2, RAD9A, RANGAP1, RAPGEF2, RAPGEF3, RAPGEF4, RARB, RASAL1, RASGEF1A, RASGEF1B, RASGRP3, RASIP1, RBBP6, RBBP8, RBCK1, RBFOX3, RBM11, RBM38, RBM43, RBM7, RBMS2, RBMS3, RBMXL1, RCN2, RCOR2, RDH12, REEP1, RELA, RELL1, RELN, RERG, RET, RFLNB, RFPL4AL1, RFX5, RGL1, RGS1, RGS20, RGS3, RGS4, RHBDD1, RHBDF2, RHPN1, RIC1, RICTOR, RIF1, RIGI, RILP, RIMBP3, RIMKLB, RIMS3, RIPK1, RIPK2, RIPK3, RIPOR2, RIPPLY2, RMC1, RMI2, RNASEL, RND3, RNF114, RNF122, RNF138, RNF149, RNF19B, RNF208, RNF213, RNF24, RNF31, RNF43, ROCK2, RORB, RP2, RPGRIP1L, RPL17-C18orf32, RPL36A-HNRNPH2, RPS6KA5, RPS6KC1, RRAGC, RRBP1, RSAD2, RTP4, RUBCN, RUBCNL, RUFY4, RUNDC3B, RUSC1, RXYLT1, S1PR3, SAA1, SAA2, SAA2-SAA4, SAC3D1, SACK1B, SALL1, SAMD1, SAMD13, SAMD14, SAMD9, SAMD9L, SAMHD1, SAP130, SAPCD2, SASH3, SAT1, SAT2, SATB2, SBNO2, SBSPON, SCAI, SCARB2, SCIMP, SCIN, SCLT1, SCML1, SCML4, SCO2, SCRT1, SDS, SDSL, SEC14L2, SEC16B, SECTM1, SELL, SEMA3C, SEMA4B, SEMA4D, SEMA6B, SEMA6C, SEMA7A, SERF1A, SERF1B, SERINC4, SERINC5, SERPINA4, SERPINB1, SERPINB9, SERPINE1, SERPING1, SERTAD1, SERTAD4, SERTM2, SETD1B, SETD7, SETMAR, SETX, SFMBT2, SFXN5, SGF29, SH2B3, SH3BGRL2, SH3BP5, SH3KBP1, SH3RF2, SHANK2, SHC1, SHFL, SHISA5, SHISA7, SHISAL2B, SIDT1, SIGLEC1, SIGLEC10, SIPA1L1, SIRT4, SIX5, SKIC3, SKIDA1, SLAMF7, SLC11A1, SLC12A2, SLC12A7, SLC15A3, SLC16A10, SLC16A4, SLC16A6, SLC16A9, SLC17A6, SLC18B1, SLC19A3, SLC1A2, SLC1A3, SLC22A23, SLC22A3, SLC22A4, SLC23A1, SLC23A2, SLC25A10, SLC25A19, SLC25A22, SLC25A28, SLC26A2, SLC26A4, SLC26A6, SLC27A3, SLC27A6, SLC28A3, SLC29A3, SLC2A12, SLC30A2, SLC30A4, SLC35D3, SLC35F4, SLC37A1, SLC37A2, SLC37A4, SLC38A4, SLC38A5, SLC40A1, SLC44A1, SLC45A1, SLC46A3, SLC6A14, SLC6A6, SLC6A9, SLC71A1, SLC8A1, SLC8A2, SLC9A9, SLCO2A1, SLCO4A1, SLCO5A1, SLFN11, SLFN12, SLFN5, SLITRK1, SLITRK2, SLITRK6, SMAD6, SMARCA5, SMCHD1, SMCO4, SMG1, SMG7, SMIM10, SMIM11, SMIM14, SMIM18, SMIM29, SMIM5, SMKR1, SMO, SMPD3, SMTN, SNAP91, SNCB, SNTG1, SNX2, SNX27, SNX30, SNX6, SNX7, SNX9, SOCS1, SOCS7, SOX9, SP100, SP110, SP140, SP140L, SPARCL1, SPATA13, SPATC1L, SPATS2L, SPHK1, SPN, SPRN, SPSB1, SPSB4, SPTLC2, SPTLC3, SPTSSB, SQOR, SRGAP2, SRGAP2C, SRSF8, SSBP3, SSTR2, ST14, ST3GAL6, ST6GALNAC4, STAG3, STAP2, STARD4, STARD5, STAT1, STAT2, STAT3, STAU1, STC2, STEAP1, STING1, STK24, STK3, STK32C, STK40, STMN1, STOML1, STON2, STOX2, STRADA, STRIP2, STS, STX11, STX17, STX18, STYK1, SUCNR1, SULT2B1, SUOX, SUSD3, SYNE2, SYNPO2, SYNPR, SYPL2, SYT12, SYT16, SYTL3, TAFA4, TAFA5, TAGAP, TAP1, TAP2, TAPBP, TAPBPL, TASL, TBC1D1, TBC1D9, TBK1, TCEAL2, TCEAL5, TCERG1L, TCF4, TCF7, TCF7L2, TCIM, TDRD7, TENM4, TENT4A, TENT4B, TENT5A, TEP1, TESK2, TET1, TET2, TEX30, TEX9, TFB2M, TFEC, TGFB2, TGFBR1, TGIF2, TGM1, TGM2, THEMIS2, THTPA, TIA1, TICAM1, TIMELESS, TIMM21, TIMM8A, TINCR, TINF2, TIPE1, TJP1, TLDC2, TLE4, TLK2, TLL2, TLN2, TLR3, TLR6, TLR7, TMED7-TICAM2, TMEM106A, TMEM109, TMEM117, TMEM140, TMEM171, TMEM201, TMEM218, TMEM219, TMEM229B, TMEM255A, TMEM266, TMEM268, TMEM50A, TMEM62, TMEM72, TMEM92, TMPRSS11E, TMPRSS2, TMT1B, TMTC1, TMX1, TNFRSF10D, TNFRSF11A, TNFRSF14, TNFSF10, TNFSF13, TNFSF13B, TNFSF15, TNFSF18, TNK2, TNS1, TOMM5, TOR1B, TP53I3, TPPP3, TPST2, TRADD, TRAF1, TRAFD1, TRAM1L1, TRANK1, TREX1, TRHDE, TRIAP1, TRIM14, TRIM15, TRIM21, TRIM22, TRIM25, TRIM26, TRIM29, TRIM31, TRIM34, TRIM36, TRIM38, TRIM44, TRIM45, TRIM47, TRIM5, TRIM54, TRIM56, TRIM6, TRIM69, TRIM7, TRIM73, TRIP12, TRMT61B, TRPA1, TRPM6, TRPV2, TSHZ2, TSTD3P, TTC21A, TTC3, TTC38, TTC39B, TTF2, TTLL1, TTLL4, TUBA1A, TUBB3, TUBB4A, TXNIP, TYMP, UBA6, UBA7, UBALD2, UBE2E3, UBE2L6, UBE2T, UBE3D, UBE4B, UBFD1, UBL3, UBR2, UBXN2A, UBXN8, UGT2B15, UHMK1, UNC13D, UNC5C, UNC93B1, UPF2, UQCC5, UQCC6, USF1, USP13, USP15, USP18, USP25, USP28, USP33, USP42, USP43, UST, UTRN, UVRAG, VAMP5, VASH2, VAT1L, VAV1, VCL, VCPIP1, VEZF1, VGF, VPS13B, VPS37D, VSIG10L, VWA3B, WARS1, WASHC4, WDFY1, WDFY2, WDR12, WHAMM, WHRN, WNK4, WNT3, WSCD1, XAF1, XIAP, XKR4, XKR9, XPNPEP1, XRN1, YEATS2, YES1, YPEL1, YPEL3, ZBP1, ZBTB33, ZBTB42, ZBTB43, ZBTB7C, ZC3H7B, ZC3HAV1, ZCCHC2, ZFP69B, ZFTA, ZFYVE26, ZMAT4, ZMYND15, ZNF107, ZNF208, ZNF219, ZNF224, ZNF267, ZNF286A, ZNF296, ZNF438, ZNF467, ZNF491, ZNF592, ZNF600, ZNF618, ZNF620, ZNF687, ZNF771, ZNF775, ZNF778, ZNF850, ZNF883, ZNFX1, ZNRF2

Column: 41467_2020_16327_MOESM7_ESM.xlsx-Sheet1-Unnamed_14
Caption: Supplementary Data 4
Genes (1510): A4GALT, AADAT, ABCA2, ABCA8, ABCC6, ABCC9, ABCD1, ABI3, ABTB2, ACBD6, ACE2, ACHE, ACKR4, ACO1, ACOT7, ACOT9, ACOXL, ACP2, ACSL5, ACSM5, ACTN2, ACTR3B, ACVRL1, ACY3, ADAM28, ADAMDEC1, ADAMTS5, ADAMTS6, ADAMTS9, ADAMTSL3, ADAMTSL4, ADAR, ADCY1, ADCY7, ADGRA3, ADGRE3, ADGRF4, ADGRG7, ADGRV1, ADH1B, ADH1C, ADM2, ADPRH, ADPRHL1, ADPRS, ADRA2A, AEBP1, AFF2, AGAP1, AGRN, AHCY, AIDA, AIF1L, AIFM3, AKAIN1, AKAP19, AKAP3, AKAP6, AKNA, AKR1B10, AKR7A3, ALDH1L1, ALDH3B2, ALDOB, ALK, ALOX5, ALPK1, AMBRA1, AMOTL2, ANGPTL1, ANGPTL3, ANGPTL6, ANKFY1, ANKH, ANKIB1, ANKRD36C, ANXA13, AOC3, AP5B1, APBA1, APCS, APOBEC3A, APOBEC3D, APOBEC3F, APOBEC3G, APOH, APOL1, APOL2, APOL3, APOL4, APOL6, AR, ARAP2, ARB2A, ARHGAP20, ARHGAP25, ARHGAP26, ARHGAP27, ARHGEF40, ARHGEF5, ARID5A, ARL14, ARL3, ARL5B, ARL9, ARMCX1, ARMH4, ART4, ASAH2, ASAH2B, ASAP2, ASB1, ASIC2, ASPHD2, ASPNAT, ASRGL1, ATF3, ATF4, ATF5, ATP10A, ATP1B2, ATP5ME, ATP5MG, ATP6V1E2, ATPSCKMT, ATRIP, ATRNL1, ATXN7L1, AVPI1, AXIN2, AXL, AZI2, AZIN2, B2M, B3GNT2, B3GNT3, B3GNT7, BACH1, BANK1, BARD1, BATF2, BATF3, BAZ1A, BAZ2A, BBC3, BBOX1, BCAS1, BCHE, BCL2L13, BCL2L14, BCO1, BDH1, BEGAIN, BEST3, BFSP1, BIRC3, BLOC1S3, BLTP3A, BLZF1, BMAL2, BMP5, BRCA2, BRI3BP, BRIP1, BST2, BTC, BTK, BTN2A1, BTN2A2, BTN3A1, BTN3A2, BTN3A3, BUB1, BZW2, C11orf52, C11orf96, C17orf107, C17orf67, C1GALT1C1, C1QA, C1QB, C1QC, C1R, C1S, C1orf116, C2, C2orf76, C3, C3AR1, C3orf52, C4A, C4B, C4orf33, C6, C6orf62, C7, CA4, CACNA1A, CACNA1D, CACNA1I, CACNB4, CAD, CALCOCO2, CALD1, CALHM6, CAPG, CAPN13, CAPN3, CARD16, CARD6, CARMIL1, CARS1, CASP1, CASP10, CASP4, CASP7, CASP8, CAST, CATSPERG, CBLN1, CBLN3, CBR3, CBX4, CBX5, CC2D2A, CCDC125, CCDC71L, CCDC80, CCL22, CCL28, CCL7, CCL8, CCNA1, CCND1, CCND3, CCR1, CCR5, CCRL2, CD163, CD164, CD209, CD274, CD2AP, CD300LB, CD300LF, CD302, CD34, CD38, CD40, CD47, CD48, CD53, CD58, CD68, CD69, CD74, CD84, CD86, CDC42EP1, CDCA7L, CDH6, CDHR3, CDK17, CDK18, CEACAM1, CELA3A, CELA3B, CEP57L1, CERK, CFAP206, CFB, CFH, CFHR1, CFLAR, CFTR, CGAS, CH25H, CHAF1B, CHD3, CHI3L2, CHMP5, CHODL, CHRNA1, CHRNA3, CIMAP1B, CKMT2, CLCN2, CLCN3, CLDN1, CLDN14, CLDN18, CLDN4, CLDN6, CLEC2B, CLEC2D, CLEC5A, CLEC7A, CLIP3, CLMP, CLN8, CLRN3, CLSTN2, CLTRN, CLUL1, CMC1, CMKLR1, CMPK2, CMTM4, CMTR1, CMYA5, CNDP2, CNP, CNTN1, CNTN2, CNTNAP4, COL16A1, COL17A1, COLGALT2, COX18, CPEB2, CPED1, CR1L, CREM, CRP, CRYBG1, CRYBG2, CSF1, CSF2RA, CSF2RB, CSRNP1, CSRNP2, CTNNA2, CTNNBL1, CTSL, CTSO, CTSS, CX3CL1, CXCL10, CXCL11, CXCL16, CXCL17, CXCL5, CXCL9, CXorf38, CXorf49, CYP17A1, CYP2C8, CYP2J2, CYP39A1, CYP4X1, CYREN, CYS1, CYTH1, DAB1, DAB2IP, DAPP1, DBF4B, DCC, DCDC1, DCDC2, DCLRE1C, DCT, DDC, DDIT3, DDO, DDX60, DDX60L, DECR1, DECR2, DENND3, DEPTOR, DGKG, DGLUCY, DHX58, DISC1, DLL1, DNAH5, DNAH9, DNAJA1, DNPEP, DPM3, DPY19L3, DSEL, DTD2, DTX3L, DUOX2, DUSP5, DYNC2H1, DYNLT1, DYSF, DZIP1L, ECE1, EEF1A1, EEF1B2, EEF1G, EEF2, EFEMP1, EHD4, EIF2AK2, EIF3E, EIF3L, EIF4B, ELF1, ELFN2, ELK4, ELMO2, ELOVL2, ELOVL3, ELOVL7, EMP1, ENDOD1, ENHO, ENPEP, ENTPD6, EPCIP, EPHA2, EPHA7, EPS8L1, EPSTI1, ERAP1, ERAP2, EREG, ERMN, ERP27, ERVMER34-1, ETS2, ETV6, ETV7, EXOC3L1, EXT1, EYA2, F11, F12, F8, FAM111A, FAM124A, FAM135A, FAM168B, FAM171A2, FAM227A, FAM76B, FAP, FAS, FAT1, FAT3, FBXO15, FBXO6, FCGR1A, FCGR3A, FERMT3, FEZ1, FFAR2, FGD6, FGF9, FGFBP1, FGG, FGL2, FHL3, FIBIN, FITM2, FKBP1B, FLG, FLRT2, FLRT3, FMO1, FMO5, FMR1, FNDC10, FNDC5, FOCAD, FOSL1, FOXC1, FOXRED2, FPR3, FRMD3, FRRS1, FRRS1L, FUT4, FUT9, FXYD3, FYB1, FYTTD1, FZD5, GAB3, GABRB3, GABRE, GABRG2, GABRP, GADD45A, GADD45B, GAL3ST4, GALNT16, GALT, GAN, GANC, GAS1, GAS7, GASK1B, GBP1, GBP2, GBP3, GBP4, GBP5, GCA, GCHFR, GCNT2, GGT5, GIMAP1, GIMAP2, GIMAP4, GIMAP5, GIMAP6, GIMAP8, GJA4, GJB1, GLI3, GLIPR1, GLIPR2, GLRX, GMNN, GMPR, GNB4, GNG4, GNG5, GNG7, GOLGA8N, GOLGA8O, GOLGA8Q, GOLGA8R, GOLGA8S, GPAA1, GPATCH11, GPBP1, GPLD1, GPR143, GPR180, GPR34, GPR37, GRIN2A, GRINA, GRM8, GSDMB, GSDMD, GSTT2, GSTT2B, GTF2B, GTPBP1, GTPBP2, GUCY1A2, GUCY2C, H1-0, H1-2, H2AC6, H2BC12, H2BC18, H2BC21, H2BC4, H2BC5, H4C8, HAPLN3, HAVCR1, HAVCR2, HCN1, HCN2, HDAC7, HDX, HEG1, HELZ2, HEPACAM2, HERC5, HERC6, HES4, HESX1, HEXD, HEY2, HFE, HHEX, HIGD2A, HIRA, HK2, HLA-A, HLA-B, HLA-C, HLA-DPA1, HLA-DPB1, HLA-E, HLA-F, HLA-G, HMCN1, HMGA1, HMGCS2, HMOX1, HNF4G, HOOK2, HPSE, HRK, HSD11B1L, HSD17B14, HSH2D, HSPB7, ICAM2, ICOSLG, IDO1, IDS, IER2, IFI16, IFI27, IFI30, IFI35, IFI44, IFI44L, IFI6, IFIH1, IFIT1, IFIT2, IFIT3, IFIT5, IFITM1, IFITM2, IFITM3, IFNLR1, IFRD1, IGF1R, IGF2BP2, IGFBP1, IGSF6, IL12A, IL15, IL15RA, IL16, IL18BP, IL18R1, IL1RN, IL22RA1, IL27RA, IL33R, IL3RA, IL4I1, IL7, IMMP1L, IMPA1, IMPDH2, IMPG2, INO80, INPP4B, INTS12, IPCEF1, IPO5, IQSEC1, IRAK2, IRF1, IRF2, IRF6, IRF7, IRF9, IRS1, ISG15, ISG20, ITGA3, ITGA9, ITGAE, ITGB7, ITM2A, ITPKC, ITPRIP, IYD, JADE2, JAK2, JAML, KCNA1, KCNH3, KCNH8, KCNJ16, KCNMA1, KCNS1, KCTD1, KHK, KIAA0040, KIAA1217, KIF18A, KIF6, KLF15, KLF4, KLF5, KLF6, KLHDC7B, KLHL36, KLK10, KLLN, KREMEN1, KRT10, KRT15, KRT17, KRT19, KRT23, KRT39, KRT6B, KRT6C, KRTAP2-3, KSR2, L3MBTL4, LAG3, LAMA1, LAMA4, LAMP3, LAP3, LAPTM5, LARGE1, LATS2, LCP2, LGALS2, LGALS3BP, LGALS8, LGALS9, LGMN, LGR6, LILRA5, LILRB1, LILRB2, LILRB4, LIN7A, LIPA, LIPG, LIPH, LMO2, LMO7, LONRF2, LONRF3, LPAR6, LPIN1, LRATD2, LRCH2, LRG1, LRP1B, LRRC17, LRRC75A, LRRN1, LRSAM1, LY6E, LYN, LYPD5, LYRM7, LYSMD2, LZTS2, MAD2L1BP, MAK, MALL, MALT1, MAML2, MAOB, MAP1LC3A, MAP2K6, MAP3K15, MAP3K8, MAP6D1, MARCKSL1, MASTL, MAX, MB21D2, MCL1, MCOLN2, MDGA1, MDH1B, MDK, MEGF10, MESP1, METRN, METRNL, METTL24, MEX3B, MFAP3L, MFSD12, MICALL1, MICALL2, MICB, MIER1, MIPOL1, MKX, MLKL, MMAA, MMP13, MMP19, MMP7, MMRN1, MN1, MNDA, MOB3C, MOCOS, MOV10, MPEG1, MPP7, MR1, MRAP2, MRLN, MRPL17, MS4A4A, MS4A6A, MSR1, MSRA, MST1R, MT1E, MT1M, MT2A, MTMR11, MTURN, MUC1, MUC13, MUC15, MVB12B, MX1, MX2, MXD1, MXD4, MYCBP2, MYD88, MYEOV, MYL12B, MYL6B, MYO1G, MYO5A, MYOM1, MYRIP, MYT1L, N4BP1, NALCN, NANOS1, NAP1L1, NAPA, NAT8, NBEA, NBEAL1, NBN, NCF1, NCF2, NCF4, NCKAP1L, NCOA7, NDUFA7, NDUFA9, NDUFAF8, NDUFC2-KCTD14, NEB, NECTIN2, NEDD9, NEK3, NEK8, NEURL3, NFE2L3, NFIX, NFKBIA, NHERF2, NKD1, NKX3-1, NLGN2, NLRC5, NME1-NME2, NME4, NMI, NOCT, NOD1, NOD2, NOS3, NOTCH4, NPHS1, NPIPA1, NPIPA2, NPIPA3, NPIPA5, NPIPA7, NPIPA8, NPIPA9, NPIPB4, NPPC, NPR3, NRBP1, NRG2, NRK, NSG1, NSMCE4A, NSMF, NSUN6, NT5C3A, NT5DC2, NT5E, NTRK2, NUAK2, NUB1, NUDCD1, NUDT8, NUPR1, NWD2, OAF, OAS1, OAS2, OAS3, OASL, ODAM, OGFOD2, OGFR, OLFM1, OLFML3, OLIG1, OPCML, OPTN, OR2A4, OR2A7, OR2I1, ORAI2, OTOGL, OTUD3, OTUD4, OVOL1, P2RY2, P2RY6, PABIR3, PABPC4, PAK5, PANK1, PAPSS2, PARD6G, PARP10, PARP12, PARP14, PARP3, PARP4, PARP8, PARP9, PATL1, PATL2, PAX5, PCDH10, PCDHA10, PCDHA11, PCDHA12, PCDHA2, PCDHA3, PCDHA6, PCDHA8, PCDHA9, PCDHAC2, PCDHB3, PCDHB6, PCDHGA11, PCDHGA2, PCDHGA5, PCDHGA7, PCDHGB7, PCED1B, PCGF5, PCK1, PCSK6, PCYOX1, PDCD1LG2, PDE4A, PDE8B, PDGFD, PDGFRL, PFKFB2, PGAM2, PGBD4, PGGHG, PHACTR4, PHB2, PHEX, PHF11, PHKB, PHLDA1, PI4K2B, PIERCE1, PIEZO2, PIK3AP1, PILRB, PIPOX, PITPNB, PITPNM2, PIWIL4, PLA1A, PLA2G12A, PLA2G4C, PLAAT2, PLAAT4, PLAC8, PLAUR, PLCH1, PLCXD2, PLEK, PLEK2, PLEKHA4, PLEKHA7, PLEKHF1, PLEKHG7, PLEKHN1, PLEKHO1, PLSCR1, PMAIP1, PML, PNPT1, POLA2, POLN, POLR1E, PPA1, PPFIBP1, PPM1J, PPM1K, PPP1R15A, PPP1R18, PPP1R1B, PPP2R2A, PPP2R2C, PRADC1, PREPL, PRKCA, PRKD2, PRKDC, PRKRIP1, PRLR, PRMT7, PROCR, PROM1, PROM2, PRPF3, PRPH, PRR15, PRR16, PRR29, PRUNE2, PSD3, PSMA2, PSMA3, PSMA4, PSMA6, PSMB10, PSMB8, PSMB9, PSME1, PSME2, PSORS1C1, PSRC1, PTCHD1, PTGER2, PTGFR, PTH2R, PTK2B, PTN, PTPRC, PTPRG, PTPRR, PXK, QARS1, QKI, R3HCC1L, RAB19, RAB27B, RAB37, RAB3B, RAB42, RAB43, RAB4A, RAB8A, RAB8B, RABGAP1L, RAD51AP1, RAD51B, RAD9A, RANGAP1, RAPGEF3, RARG, RASGEF1B, RASGRP3, RASSF2, RBBP8, RBCK1, RBM11, RBM43, RBM7, RBMS2, RBMS3, RBMXL1, RBP1, REEP1, RELA, RELB, REPS2, RERG, RET, RFLNB, RFTN1, RFX5, RGCC, RGL4, RGS1, RGS20, RHBDF2, RHCE, RHOF, RICTOR, RIGI, RILP, RIMKLB, RIMS2, RIPK1, RIPK2, RIPK3, RIPOR2, RMI2, RND2, RND3, RNF114, RNF122, RNF149, RNF19B, RNF213, RNF31, RNF43, RPL10A, RPL13A, RPL15, RPL21, RPL22, RPL23, RPL26, RPL27, RPL3, RPL31, RPL34, RPL36A, RPL36A-HNRNPH2, RPL37A, RPL4, RPL5, RPL6, RPL7, RPL7A, RPL9, RPLP0, RPS13, RPS15A, RPS16, RPS17, RPS21, RPS23, RPS27A, RPS3, RPS3A, RPS4X, RPS5, RPS6, RPS6KA6, RPS6KC1, RPS7, RPS8, RRBP1, RSAD2, RTBDN, RTP4, RUBCN, RUBCNL, RUFY4, RUNDC3B, RXFP3, S100A4, S1PR2, SAA1, SAA2, SAA2-SAA4, SAMD9, SAMD9L, SAMHD1, SAPCD2, SASH3, SAT1, SAT2, SCAI, SCARB2, SCIMP, SCLT1, SCML4, SCN9A, SDCBP2, SDHAF3, SDS, SDSL, SEC16B, SECTM1, SELL, SEMA3B, SEMA5A, SEMA6C, SEMA7A, SEPTIN3, SEPTIN4, SERINC5, SERPINB1, SERPINB8, SERPINB9, SERPING1, SERTAD1, SERTM2, SETX, SFN, SFRP5, SGCD, SGF29, SH3KBP1, SH3RF3, SH3TC2, SHFL, SHISA5, SHISAL1, SHMT1, SIDT1, SIGLEC1, SIGLEC11, SIK2, SKIDA1, SLAMF7, SLC12A7, SLC15A2, SLC15A3, SLC16A10, SLC16A2, SLC16A4, SLC16A7, SLC18A2, SLC18B1, SLC1A2, SLC1A3, SLC22A3, SLC23A1, SLC23A2, SLC25A16, SLC25A28, SLC25A6, SLC26A2, SLC26A6, SLC27A3, SLC27A6, SLC28A3, SLC2A12, SLC35D3, SLC37A1, SLC38A5, SLC46A3, SLC4A10, SLC4A3, SLC5A9, SLC6A9, SLC9A9, SLC9D1, SLCO1A2, SLCO2A1, SLFN12, SLFN5, SLITRK2, SMCHD1, SMG1, SMG5, SMG7, SMIM10, SMIM32, SMIM5, SMKR1, SMO, SMPD3, SNTG1, SNX6, SOCS1, SORL1, SOX9, SP100, SP110, SP140, SP140L, SPACA6, SPARCL1, SPATS2L, SPHK1, SPI1, SPOCD1, SPSB4, SQOR, SRGN, SRP19, SSC4D, ST14, ST3GAL6, ST6GALNAC6, STAP2, STARD4, STARD5, STAT1, STAT2, STC2, STIMATE, STING1, STOML1, STON1, STRIP2, STS, STX11, STX17, STX18, STX19, STYK1, SUGCT, SUSD3, SVEP1, SWI5, SYNGAP1, SYNPO2, SYNPR, SYT16, SYTL3, TAGAP, TANGO6, TAP1, TAP2, TAPBP, TAPBPL, TASL, TATDN2, TBC1D14, TBK1, TCF7L2, TCHH, TCIM, TCIRG1, TDRD7, TENM1, TENM2, TENT5A, TET2, TEX9, TFEC, TGIF2, TGM1, TGM2, THEMIS2, THTPA, TIA1, TICAM1, TIMM21, TINCR, TKT, TLDC2, TLE2, TLE4, TLK2, TLR1, TLR2, TLR3, TLR7, TMA7, TMEM106A, TMEM107, TMEM117, TMEM132B, TMEM140, TMEM154, TMEM168, TMEM219, TMEM229B, TMEM255A, TMEM256, TMEM266, TMEM268, TMEM50A, TMEM62, TMEM63A, TMEM72, TMEM92, TMPRSS11E, TMPRSS3, TMSB10, TMT1A, TMT1B, TNC, TNF, TNFAIP2, TNFAIP3, TNFAIP6, TNFRSF10D, TNFRSF11A, TNFRSF14, TNFSF10, TNFSF13, TNFSF13B, TNFSF15, TNFSF18, TNR, TOMM6, TOR1B, TRADD, TRAF1, TRAFD1, TRAIP, TRANK1, TREX1, TRHDE, TRIM14, TRIM21, TRIM22, TRIM25, TRIM26, TRIM31, TRIM34, TRIM36, TRIM38, TRIM47, TRIM5, TRIM56, TRIM6, TRIM69, TRIP13, TRPA1, TRPC1, TRPM3, TSPAN8, TTC3, TTC38, TTC39B, TTF2, TTYH1, TUBB4A, TYMP, TYMS, TYROBP, UBA6, UBA7, UBALD2, UBD, UBE2L6, UBE4B, UBL3, UGT2B15, UNC13D, UNC5CL, UNC80, UNC93B1, UPF2, UQCRHL, USF1, USH2A, USP15, USP18, USP25, USP42, UVRAG, VAMP5, VAT1, VIPR1, VPS51, VSIG10L, VSIR, VWA2, VWA3B, WARS1, WASHC4, WDFY1, WDR12, WDR72, WHAMM, WHR1, WHRN, WNT5B, XAF1, XKR9, XRCC4, XRN1, YBEY, YBX1, YEATS2, YJU2, YPEL1, ZBED6, ZBP1, ZBTB33, ZBTB42, ZBTB7C, ZC3H12B, ZC3HAV1, ZCCHC2, ZFP41, ZFP69B, ZFTA, ZFYVE26, ZMAT3, ZMIZ2, ZMYND15, ZNF107, ZNF217, ZNF219, ZNF267, ZNF296, ZNF311, ZNF350, ZNF385C, ZNF418, ZNF419, ZNF467, ZNF600, ZNF618, ZNF620, ZNF630, ZNF687, ZNF766, ZNF778, ZNF850, ZNFX1, ZSCAN23
